Paper: PMC11870853
Source: Rummagene, which extracts columns of genes from supplementary tables. Genes are given as human symbols even where the study used another organism, and not in the table's order.

Column: CCS3-19-e70006-s009.xlsx-table_s4-gene
Genes (240): ABCA1 ABCA7 ABI3 ACE ADAM10 ADAM17 ADAMTS1 ANK3 ANKH APAF1 APBB1 APH1A APH1B APOE APP ATF6 ATP2A1 ATP2A2 ATP2A3 ATP5F1A ATP5F1B ATP5F1C ATP5F1D ATP5F1E ATP5MC1 ATP5MC2 ATP5MC3 ATP5PB ATP5PD ATP5PF ATP5PO BACE1 BACE2 BAD BCKDK BID BIN1 BLNK CACNA1C CACNA1D CACNA1F CACNA1G CACNA1S CALM1 CALM2 CALM3 CALML3 CALML5 CALML6 CAPN1 CAPN2 CASP3 CASP7 CASP8 CASP9 CASS4 CD2AP CDK5 CDK5R1 CHP1 CHP2 CLNK CLU COX4I1 COX4I2 COX5A COX5B COX6A1 COX6A2 COX6B1 COX6B2 COX6C COX7A1 COX7A2 COX7A2L COX7B COX7B2 COX7C COX8A COX8C COXFA4 COXFA4L2 CR1 CTSB CTSH CYC1 CYCS DOC2A EED EIF2AK3 EPDR1 EPHA1 ERN1 FADD FAS FERMT2 FOXF1 GAPDH GATA1 GNAQ GRIN1 GRIN2A GRIN2B GRIN2C GRIN2D GRN GSK3B HLA-DQA1 HS3ST5 HSD17B10 ICA1 IDE IDUA IL1B IL34 INPP5D ITPR1 ITPR2 ITPR3 JAZF1 KLF16 LILRB2 LPL LRP1 MAF MAPK1 MAPK3 MAPT MINDY2 MME MPO MS4A4A MT-ATP6 MT-ATP8 MT-CO1 MT-CO2 MT-CO3 MT-CYB MYO15A NAE1 NCK2 NCSTN NDUFA1 NDUFA10 NDUFA2 NDUFA3 NDUFA5 NDUFA6 NDUFA7 NDUFA8 NDUFA9 NDUFAB1 NDUFB1 NDUFB10 NDUFB2 NDUFB3 NDUFB4 NDUFB5 NDUFB6 NDUFB7 NDUFB8 NDUFB9 NDUFC1 NDUFC2 NDUFS1 NDUFS2 NDUFS3 NDUFS4 NDUFS5 NDUFS6 NDUFS7 NDUFS8 NDUFV1 NDUFV2 NDUFV3 NOS1 NOS3 PLAU PLCB1 PLCB2 PLCB3 PLCB4 PLCG2 PLEKHA1 PPP3CA PPP3CB PPP3CC PPP3R1 PPP3R2 PRDM7 PRKD3 PSEN1 PSEN2 PSENEN PTK2B RASGEF1C RBCK1 RHOH RYR3 SCIMP SDHA SDHB SDHC SDHD SEC61G SHARPIN SIGLEC11 SLC24A4 SLC2A4RG SNCA SNX1 SORL1 SORT1 SPDYE3 SPI1 SPPL2A TMEM106B TNF TNFRSF1A TNIP1 TPCN1 TREM2 TREML2 TSPAN14 TSPOAP1 UMAD1 UNC5CL UQCR10 UQCR11 UQCRB UQCRC1 UQCRC2 UQCRFS1 UQCRH UQCRHL UQCRQ USP6NL WDR12 WDR81 WNT3
